Paper: PMC11399402 (part 1 of 2)
Gene lists read by software from the paper's tables and supplementary files (Rummagene). Names were converted to human gene symbols, whatever the organism studied; row order is not kept.

Column: 41598_2024_72406_MOESM3_ESM.pdf-0-KEGG
Genes (135): ACVR1, ACVR1B, ACVR1C, ACVR2A, ACVR2B, AKT1, AKT2, AKT3, APC, AXIN1, AXIN2, BMI1, BMP2, BMP4, BMPR1A, BMPR1B, BMPR2, CTNNB1, DLX5, DUSP9, DVL1, DVL2, DVL3, ESRRB, ESX1, FGF2, FGFR1, FGFR2, FGFR3, FGFR4, FZD1, FZD10, FZD2, FZD3, FZD4, FZD5, FZD6, FZD7, FZD8, FZD9, GRB2, GSK3B, HAND1, HESX1, HNF1A, HRAS, ID1, ID2, ID3, ID4, IGF1, IGF1R, IL6ST, INHBA, INHBB, INHBC, INHBE, ISL1, JAK1, JAK2, JAK3, JARID2, KAT6A, KLF4, KRAS, LHX5, LIF, LIFR, MAP2K1, MAP2K2, MAPK1, MAPK11, MAPK12, MAPK13, MAPK14, MAPK3, MEIS1, MYC, MYF5, NANOG, NEUROG1, NODAL, NRAS, ONECUT1, OTX1, PAX6, PCGF1, PCGF2, PCGF3, PCGF5, PCGF6, PIK3CA, PIK3CB, PIK3CD, PIK3CG, PIK3R1, PIK3R2, PIK3R3, PIK3R5, POU5F1, POU5F1B, RAF1, REST, RIF1, SETDB1, SKIL, SMAD1, SMAD2, SMAD3, SMAD4, SMAD5, SMAD9, SOX2, STAT3, TBX3, TCF3, WNT1, WNT10A, WNT10B, WNT11, WNT16, WNT2, WNT3, WNT4, WNT5A, WNT5B, WNT6, WNT7A, WNT7B, WNT8A, WNT8B, WNT9A, WNT9B, ZFHX3, ZIC3

Column: 41598_2024_72406_MOESM3_ESM.pdf-0-REACTOME
Genes (28): CDX2, CRIPTO, DKK1, EOMES, EPAS1, EPHA1, FGF2, FOXD3, GATA6, GSC, HHEX, HIF3A, KLF4, LIN28A, NANOG, NR5A1, NR6A1, PBX1, POU5F1, PRDM14, SALL4, SMAD2, SMAD4, SOX2, STAT3, TSC22D1, ZIC3, ZSCAN10

Column: 41598_2024_72406_MOESM3_ESM.pdf-0-GeneCards
Genes (131): ACTL6A, ACTL6B, ARHGAP45, ARID1A, ARID1B, ATAD3B, ATG7, BATF, BCOR, CCR1, CD34, CDC73, CDCA4, CDCP1, CDK2, CDKN1A, CENPF, CHD1, CHRDL1, CRTAC1, CTR9, CXCR4, CXXC5, DCSTAMP, DGCR8, DLK1, DPF1, DPF3, EIF5A, EIF5A2, EIF5AL1, ELAVL1, ELL3, EPCAM, ERAS, ERF, EZH1, EZH2, FES, FOXO4, GDF3, GNL3, GPM6A, GSK3B, HESX1, HMCES, HMHB1, HMSD, IL11, IL3, JARID2, KDR, KIT, KITLG, KLF4, KMT2E, KRT17, LEO1, LGR4, LGR5, LGR6, LIN28A, MACF1, MELK, METTL14, MGME1, MSI1, MSI2, MST1R, MTF2, MYO1G, NANOS2, NLK, NR0B1, NR2C1, NR2C2, PADI4, PAF1, PCGF2, PDGFRA, PHF10, PHF19, PIK3CA, PIK3CD, PIWIL2, POU5F1, PRDM14, PRMT7, PSCA, PSIP1, PSMD11, PTPRQ, PUM1, PUM2, RNF43, RTF1, RUNX2, SALL4, SKIC8, SMARCA2, SMARCA4, SMARCB1, SMARCC1, SMARCC2, SMARCD1, SMARCD3, SMARCE1, SNAI2, SOX2, SPRED1, SPRED2, SRRT, STK3, STK4, TBX6, TCF7L2, TET1, TMEM18, TMSB4X, TP63, TRIM71, TRNP1, USP36, USP44, WWP2, WWTR1, YLPM1, ZFP42, ZHX3, ZNF281, ZNRF3

Column: 41598_2024_72406_MOESM3_ESM.pdf-0-Plurinet
Genes (157): AATF, ACTA1, AIMP2, ANAPC1, ANP32A, ANXA2, ANXA3, APEX1, APOE, ARID3B, ARL4A, ARMC6, ATIC, AURKA, AURKB, BAG6, BAK1, BCCIP, BCL2, BIK, BIRC5, BLM, BRIX1, BUB1B, BYSL, CASP6, CASP9, CCNA2, CCNB1, CCNB2, CCND1, CCNE1, CDA, CDC25C, CDC45, CDC7, CDK7, CDT1, CEBPZ, CENPE, CHAF1A, CHEK1, CHEK2, CKS1B, CKS2, COIL, COPS3, COPS6, CTBP2, CXADR, DAXX, DAZAP1, DCTPP1, DDX11, DHCR24, DHFR, DIAPH1, DNMT3B, DPPA2, DSCC1, ELAC2, EPPK1, ERBB3, ERCC5, EWSR1, EXO1, EXOSC3, EXOSC7, EXOSC8, EXOSC9, FBL, FBP1, FEN1, FKBP3, FOXO4, FUBP1, FUS, GADD45A, GAR1, GDF9, GEMIN6, GEMIN7, GMNN, GMPS, GNL3, GOT2, GPRIN2, GRB7, GTF2H2, HAUS1, HDAC1, HDAC2, HMGA1, HMGB1, HMMR, HNRNPAB, HNRNPK, HPRT1, HSP90AB1, HSPA14, HSPA2, HSPA8, HSPA9, HSPD1, HSPE1, HSPH1, ITGB3BP, KAT7, KIT, KPNA2, KPNB1, LCK, LRIF1, LSM1, LSM3, LSM4, LSM5, LSM6, LSM7, LUC7L3, MATK, MBD2, MCM10, MCM2, MCM3, MCM4, MCM5, MCM6, MNAT1, MRE11, MRPS12, MSH2, MSH3, MSH6, MT1G, MTHFD1, MUTYH, MYB, MYBBP1A, MYBL2, MYC, NACC1, NANOG, NFKBIB, NLE1, NME1, NME2, NOC2L, NOLC1, NOP56, NOP58, NPM1, NPPB, NTHL1, NUCLEOLIN, PIAS2, TIMCC

Column: 41598_2024_72406_MOESM3_ESM.pdf-1-MRPL11
Genes (158): HMGN5, KGD4, MRPL12, MRPL13, MRPL15, MRPL16, MRPL37, MRPL39, MRPL4, MRPS17, MRPS18B, MRPS2, MRPS28, MRPS30, MRTO4, MSH2, MTF2, MTHFD2, MYBL2, MYC, NAP1L1, NASP, NCAPD2, NCBP2, NDUFA11, NDUFA9, NDUFAB1, NDUFB10, NDUFB7, NDUFB8, NDUFS2, NEK2, NHP2, NIP7, NIPSNAP1, NLN, NME2, NME4, NONO, NOP10, NOP2, NT5DC2, NTHL1, NUCLEOLIN, NUP107, NUSAP1, ORC1, OTX2, PA2G4, PABPC1, PARP1, PCNA, PDCD2, PDHA1, PDIA4, PDPN, PHB1, PHC1, PHF5A, PIPOX, PLK1, PLK4, POLD1, POLE2, POLR2F, POLR3K, POP7, PPM1G, PPP4C, PRDX1, PRIM1, PRIM2, PRMT1, PROM1, PRPS1, PSMA5, PSMA7, PSMB5, PSMB6, PSMD14, PSME3, PUS1, RAB34, RACGAP1, RAD18, RAD23B, RCC1, RCC2, RCN2, RFC3, RNPS1, RPA2, RPA3, RPL10A, RPL13, RPL22, RPL27A, RPP40, RPS12, RPS16, RPS19, RPS23, RPS27, RPS3, RPS5, RPS8, RPSA, RRM1, RRM2, RUVBL1, RUVBL2, SDHC, SDHD, SEPHS2, SERPINH1, SET, SLC16A1, SLC25A5, SLC2A1, SMC2, SMC4, SNRPA, SNRPA1, SNRPD1, SNX5, SOX2, SPAG5, SQLE, SRSF10, SS18, SSB, STIP1, STOML2, SUMO1, TCF19, TCF7L1, TCOF1, TEAD2, TERF1, TGIF2, THOC3, TIMM13, TIMM44, TIMM8A, TIMM8B, TMEFF1, TOP2A, TP53, TRIP13, TRIP6, TTK, U2AF1, UBE2G1, UBE2V2, UGDH, UQCR11, UQCRH, VBP1

Column: 41598_2024_72406_MOESM3_ESM.pdf-1-CRIM1
Genes (155): ACKR3, ADGRA2, ADGRA3, ADGRG1, ADGRG6, CRYGD, CSTF2T, CTDSPL, CTNNA2, CTPS2, CXCL10, CXCL3, CYFIP1, CYP51A1, CYTL1, DACH1, DAPK1, DBN1, DCTPP1, DDAH1, DDAH2, DDT, DENR, DEPTOR, DHCR24, DHRS4, DKC1, DLG4, DNAJC12, DNAL4, DNMT3B, DOCK1, DOK4, DPF2, DPPA4, DPY19L4, DPYSL3, DRAM1, DSG2, DST, DUSP10, DUSP14, DYNC2LI1, E2F6, ECI2, EFHC2, EGLN3, EGR3, EHBP1, EHD2, EHHADH, EI24, EID1, EIF2D, ELK3, ELMO1, EMCN, EMID1, EMP1, ENO1, EPHB4, ERCC1, ERCC8, EREG, ERG, ERGIC3, ERLIN1, ERLIN2, ERMP1, ESD, ESR1, ESRRG, ETS2, ETV5, ETV6, EXD2, EXOSC4, EXT2, EXTL2, F2R, F2RL1, FABP5, FADS1, FAHD2A, FAIM, FAM117A, FAM124B, FAM216A, FANCF, FANCL, FARP1, FAT4, FBN1, FBXO11, FGGY, FHL1, FKBP4, FKBP9, FLNB, FLT1, FLT3, FNBP1L, FOCAD, FPGS, FRMD4B, FSCN1, FSTL1, FUBP1, FXR1, FXYD6, FZD6, FZD7, G6PC3, GAB2, GABPB1, GALNT2, GALNT7, GANAB, GAR1, GATA2, GATM, GBE1, GCNT1, GCSH, GFRA1, GGCT, GGH, GLCE, GMPR2, GNA15, GNAI1, GNG11, GPATCH2L, GPATCH4, GPM6B, GPSM2, GRB10, GRHPR, GSPT2, GSTA4, GSTM5, GSTP1, GTF2H5, GTF2I, GUCY1A1, GUCY1B1, GYG2, H1-10, H2AJ, H2AZ2, HADH, HDGFL3, MACROH2A1, TCAF1, TOGARAM1

Column: 41598_2024_72406_MOESM3_ESM.pdf-1-NDUFS5
Genes (140): ARHGAP32, FYRD1, IGDCC4, NEMF, NFIB, NID1, NKTR, NREP, NSMAF, P4HB, PALM2AKAP2, PANK3, PCDH18, PCDHB10, PCM1, PDIA3, PERP, PET100, PKP1, PNISR, PPIA, PRDX2, PTMA, PUM2, PURB, RAB2B, RABEP1, RALA, RASA1, RC3H2, REXO2, RGS17, RNF146, RO60, RPL10A, RPL13, RPL13A, RPL15, RPL18A, RPL22, RPL23A, RPL24, RPL27A, RPL28, RPL35A, RPL36AL, RPL39, RPL41, RPL7A, RPL8, RPLP1, RPLP2, RPP14, RPS10, RPS12, RPS13, RPS14, RPS16, RPS18, RPS19, RPS19BP1, RPS20, RPS25, RPS29, RPS3, RPS7, RPSA, RUFY3, RUSC1, S100A2, SAT1, SCAF4, SEC22B, SEC61G, SEC63, SERPINA3, SERPINB5, SFPQ, SHQ1, SLC24A2, SLC30A7, SLC41A2, SLC7A6, SMARCA4, SNED1, SNRPE, SOCS3, SOD2, SOX4, SPON1, SPTBN1, SQLE, SRSF3, SRSF7, STK35, STX2, TALDO1, TBCA, TCF7L2, TIA1, TICAM2, TIMM23, TIMM8B, TM9SF2, TMSB10, TNRC6A, TPM4, TRAPPC5, TRIM27, TRIO, TRPC1, TRPM7, TSC22D1, TUBA4A, TUBB3, TUBB4B, TUG1, TXN, TXNIP, UBA52, UBE2K, UBL3, UBL5, UBR5, UQCR11, UQCRB, VCAM1, VCAN, VMP1, WASF3, WFS1, XRCC5, XRN2, YAF2, YEATS2, ZBTB1, ZCCHC9, ZDHHC6, ZKSCAN1, ZNF470

Column: 41598_2024_72406_MOESM3_ESM.pdf-1-SMARCC2
Genes (22): SNRPD3, SNX8, SOHLH2, TARDBP, TBC1D16, TBCE, TEX10, TM2D2, TNFSF10, TRIM24, TRNT1, TRPC4, TSHZ2, UBE2K, UBXN2A, UGGT2, UTP6, XPOT, XRCC5, XXYLT1, ZBTB20, ZKSCAN7

Column: 41598_2024_72406_MOESM3_ESM.pdf-1-CDC123
Genes (160): CCN1, CCN2, CDC14B, CDC16, CDC42EP4, CDC45, CDC7, CDH1, CDH2, CDK6, CDS2, CDYL, CEBPZ, CELF2, CEPT1, CER1, CETN3, CFL1, CHCHD5, CHD2, CHST4, CIAO2A, CIBAR1, CISD1, CITED2, CKS2, CLDN6, CLIC1, CLIC4, CLN3, CNBP, CNN2, CNN3, CNOT8, CNTNAP3, COG7, COL12A1, COL4A5, COL4A6, COL7A1, COMMD3, COMMD7, COPE, COTL1, COX6A1, CPT1A, CRYZ, CS, CSNK1E, CSTF1, CSTF3, CTSV, CXADR, CYB5B, CYLD, CYP1B1, CYP2R1, CYP2S1, DARS2, DCAKD, DCLRE1C, DCTN5, DCUN1D5, DCX, DDX17, DDX18, DDX20, DDX23, DDX39A, DDX41, DDX49, DDX5, DHCR7, DHDDS, DHRS3, DHX38, DIDO1, DKK1, DLGAP5, DMXL1, DNAJB14, DNAJC16, DNAJC8, DNAJC9, DNM2, DPAGT1, DPM1, DPPA4, DPYSL2, DPYSL3, DSCC1, DTNA, DTX2, DUSP12, DUSP6, DVL2, DYM, E2F3, EEF1E1, EEF2, EGLN3, EHBP1, EHD4, EIF2A, EIF2AK3, EIF3D, EIF3F, EIF4B, EIF4ENIF1, EIF4G2, ELL2, ENPP2, ENSA, ENTPD1, EOMES, EPHA1, EPM2AIP1, EPS15L1, ERBB2, ERCC1, ERH, ETNK1, EXD2, EXOC4, EXOSC5, EXOSC9, EXPH5, EXTL2, F11R, FAM124A, FAM131B, FAM20C, FANCA, FANCF, FANCL, FARSA, FBLN1, FBXL14, FBXO31, FBXW11, FDPS, FEM1A, FEM1C, FEZ1, FGF2, FGFR1, KDM2A, MINDY2, MTFR2, MZT2A, PBDC1, RETREG3, RUMY2, SHLD2, SKA2, SLC49A4, TCAF1, UBALD1, UBALD2, VOPP1

Column: 41598_2024_72406_MOESM3_ESM.pdf-1-NCBP1
Genes (123): ANO8, CAVIN3, CDC50A, CDK14, CDK17, CRIPTO, JADE1, NEBL, NEFL, NEFM, NFE2L3, NPLOC4, NR2F2, NUCKS1, NUDT5, OBSL1, OLFML3, ORC1, OSR1, PAK1, PARD3, PARG, PDCL, PHF8, PHGDH, PIP5K1C, PIPOX, PLAA, PLPP1, PNISR, POLR3G, POU5F1, PPP2R1B, PPP2R3A, PRDM14, PRKRIP1, PRPF31, PRPF38A, PRPS1, PRR11, PSMA3, PTPN2, RAB5A, RAD51C, RAD54B, RASGRF2, RBM22, RDH10, REST, RFNG, RIC8B, RIF1, RNF24, ROR1, RPL32, RPS18, RPS3A, SALL1, SET, SFRP1, SFRP2, SFXN1, SGMS1, SKIL, SLC44A1, SMG5, SNRPN, SNX5, SORBS1, SOX17, SOX2, SPAG9, SPRED1, SRSF4, SSBP2, STAT3, STMN2, SULF1, SUPT7L, TAF12, TAL1, TALDO1, TBL1XR1, TCF12, TCF20, TCF4, TCF7L1, TFPT, TGIF2, THBS2, TJP3, TLE3, TMEM170A, TNC, TNRC6A, TOP2A, TRA2A, TRIM22, TRIM24, TRIP4, TRPS1, TSC22D1, TXN2, UBE2D3, UBR5, UFM1, URM1, USP44, USP7, VPS52, WDFY3, WDR20, WDR36, WDR70, WEE1, ZDHHC6, ZEB2, ZFP36L1, ZHX2, ZIC1, ZIC2, ZIC3, ZKSCAN5

Column: 41598_2024_72406_MOESM3_ESM.pdf-1-DHRS3
Genes (155): AGO2, AJUBA, CIAO2A, DHX38, DIAPH3, DIDO1, DKK1, DNAJC16, DNM2, DPAGT1, DPP3, DPPA4, DPYSL2, DPYSL3, DTNA, DUSP12, DUSP6, DVL2, E2F3, EAPP, ECPAS, EEF2, EGLN3, EGR3, EIF3F, EIF4G2, ELAVL2, ENPP2, ENSA, EOMES, EPHA1, EPM2AIP1, ERBB2, ERRFI1, ETHE1, EXOC5, EXOSC5, EXOSC9, EXPH5, FAM124A, FAM168A, FAM76B, FANCC, FANCF, FARSA, FBXL14, FBXL19, FBXO11, FBXO16, FBXW11, FEM1A, FEZ1, FGF2, FGFR1, FGFR2, FICD, FIP1L1, FOXJ2, FOXN3, FOXO1, FOXP1, FRAT2, FTL, FUS, FXYD5, FZD1, FZD10, FZD2, FZD3, FZD7, G3BP1, GADD45G, GBF1, GDAP1, GGA1, GGPS1, GJA1, GNA13, GNAI1, GNG10, GNPTAB, GPC6, GRHL2, GRID2, GRK6, GSK3A, GSK3B, GSPT2, GTPBP3, GXYLT1, H2AC18, H2AC25, H2AJ, H2AX, H3-3B, H4C3, HAS2, HBP1, HDAC2, HDAC9, HECTD2, HELLS, HEPH, HESX1, HEXIM2, HHEX, HIF1AN, HLTF, HMBOX1, HMG20A, HMOX1, HNRNPA1, HNRNPA2B1, HNRNPC, HNRNPK, HNRNPL, HNRNPUL1, HSD17B12, HSP90AB1, HSP90B1, HUWE1, ICMT, ID1, IDH3G, IER5L, IFI16, IGF2BP3, IGFBP2, IK, ILF2, ILF3, ING4, INHBA, IRX2, IWS1, JARID2, JPT1, JUP, KCNMB4, KCNN2, KDM3A, KDR, KIAA0319L, KIAA1143, KIFBP, MINDY2, PRORP, RETREG3, SINHCAF, SKA2, SUSD6, TCAF1, TSLIG3A, UBALD2, ZC4H2

Column: 41598_2024_72406_MOESM3_ESM.pdf-1-FAM19A1
Genes (136): BICRA, BPNT2, COXFA4L2, DENND10, FBXL6, FBXW2, FGL1, FIBIN, FIG4, FOXJ3, FTL, FTSJ1, FUBP1, FXYD3, FXYD7, GAB3, GABRP, GAD2, GALNT18, GBE1, GBP2, GC, GFER, GJA8, GJB1, GK5, GLO1, GLRB, GLUD1, GPR119, GPS1, GSPT1, GSTP1, GSTT2, GTF2H3, GUCY1A1, GUSB, GYPC, GYS1, H1-10, H3C2, H4C12, H4C7, HADHA, HCFC1, HDX, HELZ, HEMK1, HES6, HINT1, HIVEP3, HMCN2, HMOX2, HNRNPD, HNRNPU, HS3ST3B1, HSPB7, IBSP, ICA1, IGFBP6, IL38, IMPG2, INCA1, INO80E, ISL1, ITPKA, ITSN2, KCTD18, KDM4B, KDM5C, KEAP1, KIF19, KIF7, KIR3DL1, KIRREL2, KLC3, KLK5, KLRG1, KLRG2, KPNA5, KREMEN1, KRT39, KRTAP22-1, LARS1, LCE1E, LDB2, LIF, LMO1, LPAR2, LPAR5, LTA4H, LVRN, LY6D, MAGEB4, MAGEB5, MAGEH1, MAGT1, MALL, MAP2K7, MAP3K1, MASP1, MBOAT1, MBTD1, MCRS1, MED12, MED13, MED13L, MED17, MED19, MED24, MED28, MMP15, MMP24, MOCS1, MR1, MRPL51, MRPL58, MS4A2, MS4A6E, MVP, MYBPC2, MYBPHL, MYO6, NALCN, NBEAL1, NBPF15, NCBP1, NDUFV1, NELL2, NEUROD2, NRROS, PLPPR2, RMDN2, SLC52A1, SRRM4, TMEM94

Column: 41598_2024_72406_MOESM3_ESM.pdf-1-NUDT1
Genes (134): CRIPTO, MRM3, NTAQ1, NUP153, NUP50, ORC1, ORC2, ORC6, OTX2, PA2G4, PAK1, PAK3, PARP1, PASK, PBX1, PCNA, PCYT1B, PELP1, PFDN6, PFN1, PHB1, PHC1, PHF10, PHGDH, PLPP2, PLSCR1, PMAIP1, PMF1, PNN, POLD1, POLD2, POLG2, POLQ, POLR1C, POLR1D, POP1, POP5, POP7, POU5F1, PPAN, PPID, PPM1B, PRMT5, PRNP, PSIP1, PSMA3, PSMA6, PSMD11, PSME3, PTMA, PTPN6, PXN, RAD51, RAD54L, RAD9A, RASL11B, RBM14, RBPMS, RCHY1, RECQL4, RFC2, RFC3, RFC4, RFC5, RMND5B, RND1, RPA1, RPA2, RPA3, RPP40, RUVBL1, SALL4, SEPHS1, SET, SIGLEC12, SIRT1, SLC19A1, SMARCC1, SMN1, SMNDC1, SNRPA, SNRPB, SNRPC, SNRPD1, SNRPE, SNRPF, SNRPN, SNURF, SOCS1, SP1, SPAG5, SRSF1, SRSF2, SRSF3, SSB, STIP1, STRBP, STX3, STXBP2, STXBP3, SUMO1, SUPT3H, SYNCRIP, TARBP2, TCERG1, TCOF1, TDP2, TK1, TMPO, TMSB4Y, TNFRSF8, TNNI3, TOE1, TP53, TPX2, TRAIP, TRIM28, TRIP13, TUBA3C, U2AF1, UNC119, UNG, VAMP8, VASP, WDR33, WDR77, WEE1, WRAP73, WRN, XRCC5, ZFP42, ZNF165, ZNF281, ZNF593

Column: 41598_2024_72406_MOESM3_ESM.pdf-2-MGST1
Genes (157): CDK16, COXFA4, IGDCC3, JADE1, KAT8, MID1, MLEC, MLF2, MLLT11, MON1B, MRPL11, MRPL12, MRPL15, MRPS16, MRPS21, MRPS26, MRPS34, MRS2, MSH2, MSL1, MT1F, MT1H, MT1M, MT1X, MTA3, MTARC1, MTF2, MTHFD2, MTMR9, MYBL2, MYCL, MYCN, MYH10, MYO10, N4BP3, NAP1L1, NASP, NAV2, NBPF15, NDUFA1, NDUFA13, NDUFAB1, NDUFB11, NDUFS5, NECTIN2, NEDD4L, NEFL, NELFB, NES, NFE2L3, NLE1, NLGN4X, NLN, NLRP2, NME2, NOP10, NOTCH3, NR2F6, NRBP1, NTHL1, NTS, NUAK1, NUCKS1, NUDT1, NUDT15, NXN, OGDHL, OLFM1, ORC1, OSBPL6, OTX2, PAICS, PAIP2B, PAK1, PARP1, PBX1, PBX3, PCDH1, PCNA, PDGFA, PDPN, PELI1, PFAS, PFKFB4, PFN1, PGD, PGM5, PHB1, PHB2, PIF1, PIM1, PIN4, PIPOX, PKIB, PLCXD1, PLD2, PLN, PLS3, PMAIP1, PNPLA4, POLR2H, POLR3G, POLR3K, POP7, POSTN, POU5F1, PPAT, PPIA, PPIH, PPM1H, PPP1R1A, PPP2R1B, PPT2, PRDX1, PRDX2, PRDX5, PRELID1, PRICKLE1, PRIM2, PRKAB2, PRKX, PRMT1, PROM1, PRPS1, PRR5, PRSS8, PSMA2, PSMB2, PSMB6, PSRC1, PTAR1, PTBP1, PTK7, PTMA, PTMS, PTPRF, PTPRN, PTPRS, PTPRU, PTPRZ1, PTTG1, PXDN, RAB34, RAB3B, RALY, RAMP2, RASGEF1A, RASL11B, RBM47, RBMX, RBPMS, RBPMS2, REST, RFC3, RHNO1, SERBP1, TESMIN

Column: 41598_2024_72406_MOESM3_ESM.pdf-2-FLJ12519
Genes (133): ADGRG2, ANOS1, ARHGAP45, CNIH4, FARSB, FNBP1L, FOXA3, FOXD3, FOXN3, FOXO1, FRAS1, FRAT2, FSD1, FUBP1, FXR1, FZD7, G3BP1, G3BP2, GABRA1, GABRA5, GABRB3, GAD1, GAL, GALNT1, GALNT12, GAP43, GART, GCLC, GCSH, GDF3, GEMIN4, GFPT2, GJA1, GJC1, GLDC, GLI2, GLMN, GLS2, GMFB, GMNN, GNAL, GNG4, GNL2, GNL3, GNPTAB, GPC4, GPM6B, GPR160, GPR19, GPRC5B, GRB14, GRB7, GRPR, GRTP1, GTF2E1, GULP1, GYG2, H2AX, H4C12, HACL1, HAS3, HASPIN, HDAC2, HELLS, HESX1, HEY2, HIP1, HLTF, HMBS, HMGA1, HMGB2, HMGB3, HMGN2, HMMR, HNRNPA1, HNRNPAB, HNRNPL, HNRNPU, HOMER1, HOOK1, HPS3, HSD11B2, HSD17B4, HSP90B1, HSPA14, HSPA4, HSPA8, HSPA9, HSPD1, HSPE1, HTR1D, ID1, IDH1, IDO1, IFI30, IFITM1, IGF2BP1, IGF2BP2, IGF2BP3, IGFBP2, IL17RD, ILF3, IMPA1, IMPA2, IMPDH2, IPO7, IPO9, IQGAP2, IRX2, ITGA6, ITGB5, ITPR3, ITSN1, JARID2, JMJD1C, JMY, KCNK5, KCNN2, KCNQ2, KCNS3, KCTD14, LARGE2, LPAR4, LRTM1, MND1, NMRK2, NOP16, PCLAF, PLAAT3, PRPF40A, PUM3, RAP1GAP2, SNRNP40

Column: 41598_2024_72406_MOESM3_ESM.pdf-2-VRK1
Genes (10): WBP11, WDHD1, WDR77, WEE1, XPO1, XRCC5, YAP1, YY1, ZIC3, ZNF22

Column: 41598_2024_72406_MOESM3_ESM.pdf-2-HHAT
Genes (148): BTBD8, CARMIL1, EEF1AKMT3, EIF6, FAM234B, H1-3, H2AC11, H2AC18, H2AC19, H2AC8, H2BC12, H2BC5, H3C4, H4C5, HACD3, HHEX, HIBCH, HINT1, HLF, HMGA1, HMGA2, HMGB3, HMGCR, HMGCS1, HNRNPAB, HOPX, HOXA10, HOXA2, HOXA4, HOXA5, HOXA9, HOXB5, HPGD, HPRT1, HSD17B12, HSD17B8, HSDL2, HSP90AB1, HSPB1, HTR1F, HYI, ICA1, IFT46, IFT81, IGF1R, IGFBP7, IGLL1, IL12RB2, IL18, IL1B, IMPA2, IMPACT, IMPDH2, ING4, IPO7, IQGAP2, ISOC1, ISYNA1, ITGA9, ITGAV, ITM2C, JAKMIP2, JCAD, JRKL, JUP, KCNJ16, KCTD3, KDM1A, KDM5B, KIAA0753, KIT, KLHL23, KLHL3, KLHL9, LAMC1, LAMP2, LAPTM4B, LDB2, LDLR, LDLRAD4, LGALS9, LHFPL6, LIMA1, LIMCH1, LMAN2L, LOX, LRBA, LRP12, LRRC1, LRRC41, LSM2, LSM5, LUZP1, LXN, LYRM1, LYRM4, LZTFL1, MAB21L2, MAGED2, MAGEF1, MAGI2, MANEA, MANSC1, MAP4K3, MAP7, MAP7D3, MAT2A, MBOAT7, MCFD2, MCTP1, MDH2, ME3, MECOM, MED20, MEIS1, MERTK, MEST, METTL13, MFAP1, MGMT, MGST2, MIF, MLC1, MLF2, MLLT3, MMRN1, MN1, MPDZ, MPG, MPL, MPPED2, MPV17, MPZL1, MPZL2, MREG, MRPL15, MRPL16, MRPL57, MRPS18A, MRPS18C, MRPS27, MRPS28, MRPS33, MRS2, NYNRIN, PALS1, POGLUT2, VWA5A

Column: 41598_2024_72406_MOESM3_ESM.pdf-2-FGFR2
Genes (159): AJUBA, ATG13, AVL9, CNMD, ECPAS, FHIT, FKBP1B, FOXJ2, FOXN3, FOXO1, FOXO3, FRAT2, FUS, FXR1, FXYD5, FZD10, FZD2, FZD7, FZD8, GALK2, GANC, GART, GAS2L1, GATA6, GATAD1, GBF1, GDF3, GGA1, GJA1, GLA, GLG1, GLUD1, GNA13, GNAI1, GNG10, GNG12, GNPTAB, GOLGA4, GOLIM4, GORASP2, GPC4, GPC6, GPR108, GRHL2, GRIPAP1, GRPEL2, GSK3A, GSPT2, GSTCD, GSTT2, GTF2E1, GTF2H2, GTF3C4, GTPBP1, GTPBP3, GXYLT1, GYPC, H2AC18, H2AC25, H2AJ, H2AX, H2AZ1, H2BC5, H4C3, HAS2, HBP1, HCFC1R1, HECTD2, HELLS, HESX1, HEXIM2, HEY2, HHEX, HIGD2A, HLTF, HMBOX1, HMG20A, HMGN4, HNRNPA1, HNRNPA2B1, HNRNPH2, HNRNPUL1, HOXB5, HSD17B12, HSPA4, HSPA5, HSPBAP1, ICMT, ID1, ID2, IDH3A, IER5L, IFI16, IFT52, IGF2BP3, IGFBP2, IGFBP3, IL1RAPL1, ILF2, ILF3, INF2, ING1, ING4, INPP4A, INTS12, IQCK, IRX2, ISCU, ISOC2, ITGB1, IWS1, JARID2, JOSD1, JPT1, JUN, JUP, KATNB1, KCNN2, KCTD15, KCTD2, KDELR3, KDM3A, KDR, KHDRBS1, KHSRP, KIAA1143, KIAA1217, KIF15, KIF26A, KIF9, KLF5, KLF7, KLHL18, KLHL4, KLHL5, KNTC1, KPNA3, KRR1, KRT18, LAMA4, LARGE1, LARP7, LARS1, LCMT2, LEFTY1, LEFTY2, LEPROTL1, LHPP, LIN37, LINGO1, LMCD1, LRAT, MPV17L2, NOP16, PCLAF, PRORP, SLX1B, TMEM208, VWA5A
